Paper: PMC4790731
Source: Rummagene, which extracts columns of genes from supplementary tables. Genes are given as human symbols even where the study used another organism, and not in the table's order.

Column: v1.xml-Table_2-Unnamed_0
Genes (12): GUSB RPLP0 ACTB HPRT1 TUBB B2M TBP YWHAZ PPIA RPL10 GAPDH UBC
